Paper: PMC6942040 (part 2 of 2)
Gene lists read by software from the paper's tables and supplementary files (Rummagene). Names were converted to human gene symbols, whatever the organism studied; row order is not kept.

Column: 439_2019_2069_MOESM16_ESM.xlsx-SNP_annotation-Unnamed_6
Caption: Supplementary material 16 (XLSX 1239 kb)
Genes (1694): AAK1, AATF, ABCA12, ABCA13, ABCB1, ABCB6, ABCC1, ABCC4, ABCC8, ABHD4, ABI3BP, ABL1, ABLIM1, ABLIM3, ABR, ABTB3, ACAP2, ACER3, ACO1, ACOT11, ACOX1, ACRBP, ACSL6, ACTR2, ACYP2, ADA2, ADAM12, ADAM19, ADAM23, ADAM32, ADAMTS12, ADAMTS14, ADAMTS18, ADAMTS20, ADAMTS6, ADAMTS7, ADAMTSL1, ADAMTSL3, ADAP2, ADARB1, ADCK1, ADCY3, ADCY5, ADCY7, ADGB, ADGRD1, ADGRE2, ADGRL2, ADGRL3, ADGRL4, ADGRV1, ADRA1B, AFF1, AFG1L, AFG2B, AGAP1, AGBL1, AGBL3, AGBL4, AGK, AGO1, AGPAT4, AHCTF1, AHI1, AHNAK, AIM2, AIPL1, AK5, AKAP19, AKAP6, AKIRIN2, AKNA, AKR1D1, ALDH7A1, ALG5, ALK, ALOX5AP, ALX4, AMFR, AMPD3, AMPH, ANAPC10, ANGPT4, ANK3, ANKFN1, ANKRD29, ANKRD33B, ANKRD44, ANKRD6, ANKS1B, ANKS3, ANO5, ANTXR1, ANTXR2, ANXA13, ANXA2, ANXA4, ANXA7, AOAH, AP1S1, AP2B1, AP3B1, AP3B2, APBB1IP, APBB2, APELA, APOC4, APOL1, APOLD1, AQP2, ARHGAP10, ARHGAP15, ARHGAP22, ARHGAP24, ARHGAP26, ARHGAP44, ARHGEF28, ARHGEF3, ARHGEF38, ARHGEF4, ARHGEF7, ARK2C, ARL8B, ARMC7, ARMH4, ARNT2, ASAH2B, ASB1, ASB13, ASB4, ASB7, ASCC3, ASIC2, ASIC5, ASPA, ASS1, ASTN1, ASTN2, ATF3, ATG16L1, ATL2, ATOSA, ATP10D, ATP13A4, ATP2B2, ATP2B4, ATP2C2, ATP6V1E2, ATP8B1, ATP8B4, ATP9B, ATRNL1, ATXN1, ATXN7L1, AXDND1, B4GALNT2, BACH2, BANF2, BARD1, BASP1, BAZ1A, BBOX1, BBS9, BCAR3, BCAS3, BCAS4, BCHE, BCKDHB, BCL2L13, BCL2L14, BHMT2, BIRC6, BLM, BMAL2, BMP3, BNC2, BORCS5, BRAF, BRD2, BTBD9, BTC, BUB1, C10orf90, C12orf75, C19orf81, C1QTNF7, C20orf141, C21orf91, C2orf76, C4BPA, C6, C6orf52, C6orf62, C7, C8orf34, C9, CA9, CAB39L, CABCOCO1, CABIN1, CACHD1, CACNA1A, CACNA1C, CACNA1D, CACNA1E, CACNA2D1, CACNA2D3, CACNB2, CACNB4, CACNG2, CADM2, CADM3, CADPS, CALM1, CALN1, CAMK4, CAMKMT, CAMTA1, CAP2, CAPN13, CAPSL, CARD18, CASP3, CASS4, CAST, CATSPERG, CAV2, CBLN4, CBX6, CC2D1B, CCDC102A, CCDC102B, CCDC125, CCDC136, CCDC177, CCDC3, CCDC33, CCDC6, CCDC85A, CCDC85C, CCDC88A, CCL15, CCL17, CCL18, CCND2, CCNG2, CCR3, CCSER1, CD226, CD300C, CD33, CD36, CD48, CD70, CD80, CD86, CD96, CDC14A, CDCA7L, CDCP1, CDH1, CDH12, CDH13, CDH17, CDH18, CDH19, CDH23, CDH4, CDH7, CDH8, CDIN1, CDK14, CDKL4, CDKN1A, CDNF, CDON, CDS2, CDYL, CECR2, CELF2, CELF5, CEMIP, CEMIP2, CEP128, CEP162, CEP78, CEP85L, CERKL, CERS3, CERS6, CFAP299, CFAP54, CFAP77, CFAP91, CFAP92, CFTR, CGNL1, CHAF1B, CHAT, CHD4, CHD7, CHDH, CHODL, CHRM3, CHRNB4, CHST11, CHTOP, CKS1B, CLCA4, CLDN11, CLEC1A, CLHC1, CLIP2, CLNK, CLSTN2, CLVS1, CMIP, CMPK2, CMTM2, CMTM8, CNBD1, CNGB1, CNN3, CNTN1, CNTN3, CNTN4, CNTN5, CNTN6, CNTNAP2, CNTNAP4, CNTNAP5, COBL, COL11A1, COL11A2, COL18A1, COL19A1, COL21A1, COL22A1, COL23A1, COL24A1, COL25A1, COL4A1, COL4A2, COLEC10, COLGALT2, COMMD10, COPS7A, COQ8A, CORIN, COX8A, CPA6, CPED1, CPLX2, CPNE3, CPNE4, CPNE8, CPT1C, CR1, CRB1, CREB3L2, CREBRF, CRISP1, CRISP3, CRMP1, CRPPA, CSGALNACT1, CSMD1, CSMD2, CSNK2A2IP, CSRNP3, CSTF3, CTBP2, CTBS, CTDP1, CTIF, CTNNA1, CTNNA2, CTNNA3, CTNNBL1, CTU1, CUBN, CUX2, CYB5R1, CYFIP2, CYP11B2, CYP24A1, CYP39A1, CYRIA, CYYR1, DAAM2, DAB1, DACH1, DAPK1, DBX1, DCAF1, DCC, DCDC2C, DCLK1, DCTN1, DDAH1, DDB2, DDX10, DDX19A, DDX39B, DDX60L, DENND1B, DENND2A, DERL1, DESI2, DGKB, DGKG, DGKI, DHX34, DLC1, DLG2, DLGAP1, DLGAP2, DMAC1, DMRT1, DNAH10, DNAH11, DNAH14, DNAH17, DNAH5, DNAH6, DNAH7, DNAH8, DNAJB13, DNAJC13, DNAJC18, DNAJC2, DNAJC5B, DNER, DNM3, DOCK1, DOCK4, DOCK5, DOK5, DOK6, DPF3, DPH2, DPP10, DPPA4, DPYD, DRAM1, DRD1, DRD3, DROSHA, DSC3, DSCAM, DSCAML1, DSG4, DST, DSTN, DSTYK, DTHD1, DTNA, DTNB, DTNBP1, DYTN, DZANK1, E2F3, E2F7, EBF2, EBF3, ECH1, EDIL3, EGLN3, EHHADH, EIF2B1, EIF3D, EIF3H, EIF4E3, ELAPOR1, ELAVL4, ELF1, ELL, ELMO1, ELOVL2, ELOVL6, EMC10, EML1, ENAH, ENOX1, ENPP1, ENPP6, ENTHD1, ENTREP2, EP300, EPB41L1, EPB41L2, EPB41L4A, EPHA5, EPHB1, EPHX2, EPN2, EPOP, EPSTI1, ERBB4, ERC2, ERG, ERGIC1, ERICH6, ERN1, ESRRG, ETFBKMT, ETS1, ETV6, EXO1, EXT1, EYA2, EZR, FABP12, FAM117B, FAM135A, FAM174B, FAM217A, FAM227A, FAM32A, FAR2, FARP1, FARS2, FAT3, FAT4, FBLN7, FBXL13, FBXL17, FBXL19, FBXL7, FBXW12, FCGBP, FCRLA, FER, FFAR4, FGD4, FGF1, FGF14, FGF7, FGGY, FGR, FHDC1, FHIP2A, FHIT, FIG4, FIGN, FKBP5, FMN1, FMN2, FMNL2, FMO5, FNDC3B, FOXK1, FOXN3, FOXP2, FREM1, FRMD4A, FRMD5, FRMD6, FRMPD2, FRRS1, FSHR, FSTL4, FSTL5, FTO, FUT9, FXYD6, FYB1, GAB2, GABBR1, GABBR2, GABRA1, GABRA4, GABRA5, GABRA6, GABRB2, GABRG2, GABRG3, GABRR2, GABRR3, GAD2, GALNT16, GALNT18, GALNT6, GALNT7, GAREM1, GAS2, GBP4, GCM2, GDA, GEMIN5, GFOD1, GFRA1, GFRA2, GGCT, GGH, GHRHR, GID4, GLB1L2, GLCCI1, GLDC, GLI2, GLI3, GLIS3, GLP1R, GLP2R, GLRA1, GLRA3, GLRX3, GLT1D1, GLT8D2, GMDS, GMPR, GNA13, GNA14, GNA15, GNAL, GNGT1, GOLGA7B, GOLM1, GPATCH8, GPC5, GPC6, GPHA2, GPM6A, GPR150, GPR158, GPR176, GPRIN3, GPX5, GRAMD1B, GRAMD2B, GRAP2, GRB2, GRIA4, GRID2, GRID2IP, GRIK1, GRIK4, GRIN2A, GRIN2B, GRIP1, GRM1, GRM3, GRM4, GRM5, GRM7, GRM8, GSG1, GSG1L, GSTM3, H2BC26, HACD2, HAO2, HAPLN2, HAPSTR1, HAUS5, HBE1, HDAC9, HECW1, HECW2, HEG1, HEY2, HHAT, HHIP, HINFP, HK1, HKDC1, HLA-DMA, HLA-DOA, HLA-DQB1, HLA-DQB2, HLA-DRA, HLA-G, HMG20A, HMGCLL1, HMGXB3, HMGXB4, HNRNPA1L3, HOOK3, HOXA2, HOXC4, HOXD13, HPSE2, HS2ST1, HS3ST4, HSD11B1, HSD17B2, HSD17B6, HSPA12A, HSPA1B, HSPA1L, HTR3B, HTR7, ICA1, ICA1L, IDH3B, IFI16, IFT122, IGF1R, IGSF21, IGSF22, IL12RB2, IL16, IL17RB, IL1RAP, IL1RN, IL20RA, IL23A, IL36B, IL6ST, IMMP2L, INAFM2, INPP4B, INPP5F, INSM1, INSR, INTS4, IQCM, IQGAP2, IQSEC1, IRAK2, IRF4, IRS2, ISG20, ITGA1, ITGA2, ITGA4, ITGA8, ITGA9, ITGB1, ITGB2, ITGB3, ITK, ITPK1, ITPR1, IWS1, IYD, JARID2, JAZF1, JCAD, JHY, KALRN, KAT2B, KAT6B, KATNB1, KCNC1, KCNH1, KCNH7, KCNH8, KCNIP1, KCNIP4, KCNJ3, KCNJ6, KCNK10, KCNK12, KCNMA1, KCNMB2, KCNN2, KCNN3, KCNQ3, KCNQ5, KCNT2, KCTD1, KCTD8, KDM2B, KDM4C, KDM5B, KHNYN, KIAA1217, KIAA1549, KIAA2012, KIF13B, KIF16B, KIF26B, KIF3A, KIF5B, KITLG, KLF12, KLF13, KLF7, KLHDC10, KLHL31, KLK1, KLK9, KRT23, KRT27, KYAT3, KYNU, LAIR1, LAMA2, LAMA3, LAMA4, LANCL1, LARGE1, LCORL, LDLRAD3, LEPR, LGALS3, LGALS4, LGI1, LHFPL6, LINGO2, LINS1, LIPC, LIPG, LMO4, LOC124906010, LOC128125818, LOXL2, LPAR1, LPP, LRAT, LRBA, LRFN1, LRFN2, LRMDA, LRP1B, LRP3, LRRC27, LRRC4C, LRRC74A, LRRTM4, LSAMP, LURAP1L, LUZP2, LY6G5C, LYPD5, MACF1, MACROD2, MACROH2A2, MAGI1, MAGI2, MALRD1, MAML2, MAML3, MAP1B, MAP1LC3B2, MAP3K20, MAP3K5, MAP7, MARCHF1, MARCHF5, MARCHF8, MARK1, MARK4, MAST4, MASTL, MAT1A, MB21D2, MBLAC2, MBOAT1, MBTPS1, MCF2L2, MCHR1, MCHR2, MCM5, MCTP1, MCUR1, MDGA2, ME1, MEAK7, MECOM, MED12L, MED26, MED29, MED7, MEGF10, MEIOSIN, MEIS2, MERTK, METAP1, METTL24, MFSD1, MGAT5, MGRN1, MICAL2, MICB, MICOS10, MICU1, MIER3, MINDY4, MITF, MKI67, MKRN3, MKS1, MKX, MMP19, MMP26, MMRN1, MMS19, MOB3B, MOGAT1, MON1B, MOSMO, MOV10L1, MOXD1, MPHOSPH9, MPP7, MPPE1, MPPED2, MPRIP, MPZ, MRPL17, MRPL24, MRPL42, MRPS31, MSI2, MSR1, MSRA, MSRB2, MTFMT, MTHFD1L, MTRFR, MTUS2, MUC13, MUC22, MUC4, MUCL1, MUSK, MVB12A, MX2, MYBPC1, MYEOV, MYH10, MYH11, MYH6, MYH9, MYLK4, MYO16, MYO18A, MYO18B, MYO1D, MYO1F, MYO1H, MYO3A, MYO3B, MYO5C, MYO7B, MYOCD, MYOM2, NAALADL2, NADSYN1, NAGA, NALCN, NALF1, NAT1, NAT16, NAV2, NBAS, NCAM1, NCAM2, NCF4, NCK2, NCKAP5, NCOA1, NDFIP2, NDRG1, NEBL, NEGR1, NEK7, NELL1, NEO1, NETO1, NEURL1, NFAM1, NFATC2, NFIA, NFIB, NFIL3, NFKBIL1, NGDN, NGEF, NHLH1, NHSL1, NIBAN2, NIPAL2, NKAIN2, NKAIN3, NLGN1, NLN, NLRP5, NMNAT2, NMUR2, NNT, NOL4, NOL4L, NOS1, NOTCH4, NOVA1, NPAS3, NPRL3, NR1H4, NR2F2, NR3C2, NR5A2, NRCAM, NREP, NRG2, NRG3, NRP1, NRP2, NRXN1, NRXN3, NSG1, NSRP1, NSUN2, NT5DC3, NTM, NTN4, NTRK3, NTSR1, NUB1, NUBPL, NUP155, NUP210L, NUP93, NXPE1, NXPH1, NYAP2, OAS3, OCSTAMP, ODAD2, ODF1, OLFM2, OPCML, OR11H6, OR1L3, OR2A14, OR2B11, OR2I1, OR2J3, OR4C15, OR4N5, OR51L1, OR51V1, OR52E1, OR52E2, OR52N2, OR6C4, OR6K6, OR6N1, OR7A10, OR7A17, OR7E24, OR8A1, OSBPL10, OSBPL1A, OSBPL3, OSGIN2, OTOR, OTUB2, OVCH2, PACRG, PADI4, PALD1, PALM2AKAP2, PAPPA2, PAPSS1, PAPSS2, PARD3B, PARP11, PARVB, PATE2, PATJ, PAWR, PAX2, PBLD, PCCA, PCDH15, PCDH9, PCED1B, PCGF5, PCLO, PCMTD1, PCSK5, PDCD1LG2, PDE10A, PDE11A, PDE1C, PDE3A, PDE4B, PDE4D, PDE6C, PDE7A, PDE8B, PDGFD, PDZRN3, PDZRN4, PEAK1, PEBP4, PEG10, PFKFB3, PGCKA1, PGR, PHACTR1, PHACTR2, PHF21B, PHGDH, PI4K2A, PID1, PIEZO2, PIGK, PIGN, PIGO, PIK3AP1, PIK3C2B, PKD2L1, PLA2G4A, PLA2R1, PLB1, PLCB1, PLCB4, PLCE1, PLCXD2, PLEKHA5, PLEKHM3, PLG, PLPPR1, PLXNA4, PLXNC1, PMP22, PNLIPRP3, POLD3, POLR3K, PON1, POSTN, POU2AF1, POU6F2, PPFIA2, PPIA, PPIP5K1, PPM1D, PPM1H, PPM1L, PPP1R12B, PPP1R12C, PPP1R15B, PPP2R2B, PRDM1, PRDM10, PRDM11, PREP, PREX2, PRICKLE2, PRKAB2, PRKCB, PRKCQ, PRKD1, PRKG1, PRKG2, PRKN, PRLHR, PRMT8, PROM1, PRP4K, PRPF6, PRRG4, PRSS16, PRSS37, PRTFDC1, PRXL2A, PSD2, PSD3, PSMB8, PSMD12, PSMD5, PSME4, PTCD2, PTER, PTK2B, PTPN14, PTPRD, PTPRG, PTPRM, PTPRN, PTPRR, PTPRS, PTPRT, PUM3, PXDNL, R3HCC1L, RAB10, RAB22A, RAB38, RAB3IP, RABGAP1L, RACGAP1, RAD50, RAD51B, RAI14, RALA, RALGAPB, RANGAP1, RAP1GAP2, RAPGEF5, RARB, RASGRF2, RASGRP1, RASGRP3, RASSF4, RASSF5, RBAK, RBBP8, RBFOX1, RBFOX2, RBM28, RBM45, RBM47, RBMS2, RBPJ, RBPMS, RCAN1, RCAN2, RCBTB1, RCL1, RCSD1, RECK, REG3A, RELN, RESP18, RETREG1, REV1, RFC3, RFTN1, RFTN2, RFX3, RGL3, RGS1, RGS20, RGS6, RGS7, RHBDL2, RHOBTB2, RHOBTB3, RHOH, RIC1, RILPL2, RIMS1, RIMS4, RIN2, RIN3, RIOK2, RIPK1, RMC1, RNASE8, RNASE9, RNF121, RNF144A, RNF150, RNF213, RNF216, RNF39, RNF7, RNF8, RNH1, RNPEP, ROBO2, ROBO4, ROR1, RORA, RP1L1, RP9, RPA3, RPH3A, RPH3AL, RPL26L1, RPS14, RPS6KA2, RSU1, RTRAF, RUFY3, RUNX1, RXRG, RYR1, RYR2, RYR3, S1PR3, SAMD4A, SAMD4B, SAMD5, SAMD9, SAMSN1, SASH1, SATB1, SAXO6, SBF2, SBSN, SCAMP5, SCARB1, SCARB2, SCD, SCFD1, SCGN, SCN2B, SCNN1A, SCYGR5, SDC4, SDK1, SDK2, SEC14L1, SEC24B, SEL1L3, SEMA3C, SEMA3E, SEMA4D, SEMA5A, SENP6, SEPTIN9, SERPINA9, SERPINB11, SERPINI1, SERPINI2, SERTAD2, SF3A1, SFMBT2, SGCD, SGCZ, SGMS1, SGTB, SH2D4A, SH3GL2, SH3PXD2A, SH3RF1, SH3RF3, SHC4, SHISA6, SHISA9, SHLD1, SHQ1, SHROOM3, SIAH3, SIGLECL1, SIK3, SIL1, SIRPA, SIRPB1, SIRPG, SIRT2, SKA2, SKAP1, SKAP2, SLAMF9, SLC12A1, SLC14A2, SLC15A1, SLC17A8, SLC18A1, SLC1A3, SLC1A4, SLC20A2, SLC22A12, SLC22A2, SLC22A3, SLC22A8, SLC24A4, SLC25A21, SLC25A48, SLC26A9, SLC27A6, SLC28A1, SLC31A2, SLC35E4, SLC35F1, SLC35F2, SLC37A1, SLC38A1, SLC38A8, SLC38A9, SLC39A11, SLC39A12, SLC40A1, SLC44A3, SLC6A11, SLC6A2, SLC7A7, SLC7A8, SLC8A1, SLCO3A1, SLCO5A1, SLIT1, SLIT2, SLIT3, SMC3, SMG7, SMIM36, SMOC2, SMYD3, SNAP25, SNRPD3, SNRPN, SNTB1, SNTB2, SNTG1, SNTG2, SNX10, SNX29, SNX3, SNX9, SOD3, SORBS1, SORCS1, SORCS2, SORCS3, SOX5, SOX6, SP100, SP4, SPAG16, SPAG17, SPAG6, SPATA21, SPATA6, SPATA6L, SPG21, SPINK6, SPMIP7, SPOCK1, SPOCK3, SPON1, SPRTN, SPRYD4, SPSB4, SQOR, SRC, SRP72, SRRM4, SS18L1, SSBP2, SSBP3, SSPN, ST14, ST18, ST6GALNAC3, STAB2, STAT4, STAU2, STC1, STEAP1B, STIM1, STK11, STK24, STK32A, STK32B, STK39, STON2, STRBP, STRN, STX7, SUGCT, SULF1, SULF2, SUMF1, SV2B, SV2C, SVIL, SYDE1, SYDE2, SYN3, SYNE1, SYNE2, SYNGR1, SYNPR, SYT2, TAAR6, TACC2, TACR1, TAF13, TAF8, TAFA1, TAFA2, TAGLN3, TAMM41, TANC1, TARBP1, TAS2R31, TBC1D1, TBC1D14, TBC1D19, TBC1D22A, TBC1D22B, TBC1D5, TBC1D9B, TBL2, TCAF1, TCF12, TCF20, TCF4, TCF7L2, TCFL5, TDRD5, TECTA, TEK, TENM2, TENM3, TENM4, TERB1, TESPA1, TET3, TEX14, TEX29, TFCP2L1, TG, TGFBR2, TGIF1, THADA, THRB, THSD4, THSD7B, THUMPD2, TIAM2, TINCR, TLE1, TLE3, TLN2, TM4SF4, TM4SF5, TMC5, TMC7, TMEM108, TMEM120B, TMEM131L, TMEM132D, TMEM154, TMEM179, TMEM181, TMEM232, TMEM253, TMEM266, TMEM63C, TMPRSS11A, TMPRSS2, TMPRSS3, TMTC2, TNFRSF13B, TNFRSF19, TNFRSF1B, TNFSF14, TNFSF4, TNIK, TNIP1, TNNI3K, TNRC6B, TNS1, TNS3, TOM1, TOP3A, TOX, TOX2, TPD52L1, TPH2, TPRG1, TRAK1, TRAPPC11, TRAPPC9, TRIM2, TRIM26, TRIT1, TRMT6, TRPC4, TRPM3, TRPM8, TRPS1, TSBP1, TSEN15, TSHZ2, TSLP, TSPAN9, TSPEAR, TTC12, TTC27, TTC29, TTC38, TTC39C, TTC6, TTLL11, TUB, TUFT1, TVP23A, TXNDC11, TXNDC15, TYR, UBASH3B, UBD, UBE3A, UBE3C, UBE3D, UBE4B, UBIAD1, UBR1, UFSP2, UGT2A2, UGT2B4, ULK4, UNC13A, UNC13C, UNC5B, UNC5C, UNC80, UPK3A, USH2A, USP10, USP18, USP20, USP25, USP33, USP45, USP7, UTRN, VAMP5, VANGL2, VAT1L, VAV3, VAX2, VCAM1, VDAC3, VGLL4, VPS13B, VPS26A, VPS35L, VPS41, VPS53, VRK1, VTI1A, VWA5B1, VWC2, VWDE, WASHC4, WDFY4, WDPCP, WDR36, WDR46, WDR49, WDR64, WDR70, WDR72, WDR73, WNK2, WWC1, WWOX, WWP1, WWP2, XKR6, XKR8, XPNPEP1, XPO1, XPOT, XRCC5, XXYLT1, XYLT1, YTHDC2, ZAR1L, ZBTB10, ZBTB2, ZBTB7C, ZC3H10, ZDHHC2, ZFAT, ZFHX3, ZFYVE28, ZGPAT, ZHX2, ZKSCAN4, ZMYM1, ZMYND8, ZNF142, ZNF154, ZNF217, ZNF322, ZNF33B, ZNF385B, ZNF385D, ZNF407, ZNF423, ZNF436, ZNF485, ZNF521, ZNF528, ZNF536, ZNF543, ZNF558, ZNF565, ZNF596, ZNF620, ZNF675, ZNF679, ZNF736, ZNF75A, ZNF789, ZNF804B, ZNHIT3, ZNRF1, ZNRF3, ZPLD1, ZSWIM7
